Paper: PMC11934173 (part 2 of 2)
Source: Rummagene, which extracts columns of genes from supplementary tables. Genes are given as human symbols even where the study used another organism, and not in the table's order.

Column: KRNB_A_2483484_SM7080.xlsx-Sfb_down_ctr_up-Mitochondrial_translation_initiation_R-HSA-5368286
Genes (88): MRPL21, MRPL23, OXA1L, GADD45GIP1, MRPL58, MRPL52, MRPS18B, MRPL50, MRPL36, MRPS21, MRPL20, MRPS28, MRPL57, MRPS34, MRPS23, MRPL22, MRPS10, MRPL14, MRPL30, MRPS35, MRPL38, MRPL32, MRPL24, MRPS33, MRPS11, MRPL41, MRPS25, MRPL1, MRPL55, MRPS6, MRPL37, MRPL17, MRPS16, MRPS18A, ERAL1, MRPS18C, MRPL33, MRPS17, MRPL28, MRPL46, MRPL12, MRPL44, MRPL2, MRPL40, MRPL15, MRPL53, MRPL27, MRPL48, MRPS22, MTFMT, MRPL43, MRPL4, MRPS31, MTIF3, MRPS27, MTIF2, MRPL16, MRPL54, MRPS2, MRPL19, MRPL42, MRPL51, MRPS15, AURKAIP1, MRPL10, MRPS14, MRPS9, KGD4, MRPS5, PTCD3, DAP3, MRPS24, MRPS30, MRPL9, MRPL3, CHCHD1, MRPL49, RPS12, MRPL18, MRPL11, MRPL35, MRPS7, MRPS26, MRPL39, MRPL45, MRPL47, MRPL13, MRPL34

Column: KRNB_A_2483484_SM7080.xlsx-Sfb_up_ctr_not_up-Signaling_by_Rho_GTPases_R-HSA-194315
Genes (671): DDX39B, RND1, CENPT, ARHGEF3, WDR6, CPD, H2AC20, TMEM59, H2AJ, STIP1, PEAK1, RHOU, MYO9A, PFN2, CYBA, TIAM2, TPM4, ANKFY1, KTN1, DOCK10, BAIAP2L2, MIS12, PIN1, CDC42EP5, DEF6, MRTFA, MAPK11, GJA1, ACTC1, LETM1, SPC24, LEMD3, SPEN, RCC2, FLNA, TUBA8, HSP90AA1, YWHAH, ARHGEF19, ARHGAP10, VANGL2, TUBB4A, SGO2, ARHGAP11A, ARHGDIG, INCENP, ITGB1, ARPC5, SH3BP1, H2BC3, PAK1, TIAM1, TPM3, PARD6B, MYH11, TUBB3, KIF5B, ARHGEF7, NF2, KLK3, ARHGAP22, FAM13A, CTNNB1, DBN1, DOCK7, PLEKHG3, CDC42EP2, BUB3, DOCK5, RALBP1, TRIO, SCFD1, DEPDC1B, DYNC1LI2, RHOF, OBSCN, IQGAP1, CENPN, ARHGAP26, PMF1, RHOBTB2, PRC1, NUP107, MAPK14, WAS, NCKIPSD, ARMCX3, RACGAP1, ARHGEF11, DOCK11, GNA13, DBT, TUBA4A, KIF2B, ZNF512B, MCAM, RHOD, H2AX, PTK2, BLTP3B, KALRN, FAF2, SLC1A5, ABI1, WASF3, TJP2, YWHAB, PLD2, HMOX2, RTKN, RHOV, ACTG1, PTK2B, SFN, WWP2, CDC42SE2, ARHGAP21, NGEF, SRGAP2, VRK2, FARP2, YKT6, NCF1, ITSN1, ALS2, WDR91, WDR81, ARHGAP40, GRB2, SLK, VANGL1, ESYT1, ARPC3, NCF2, LBR, NUP133, FAM91A1, ABL1, ARHGEF1, KDM1A, DSG2, CLTC, PPP2CB, TUBB6, ARFGAP2, PPP1R12A, STAM, PLXNA1, FMNL1, CENPQ, NUP85, ARPC1A, CDC42, CAV1, BRK1, TUBA4B, CPNE8, DSP, FAM135A, TMOD3, GOPC, H2BC12, ARHGDIB, CCT6A, CFTR, BTK, ABR, COPS4, AKAP13, NUP98, FMNL3, MTX1, CPSF7, ECT2, CTNNA1, MAD2L1, DOCK9, ARHGAP4, MYH10, ITGB3BP, PLXNB1, CFL1, ATP6AP1, ZW10, ARPC1B, PPP2CA, MUC13, CENPI, PLD1, VAV1, PLEKHG4B, PLEKHG5, NUP43, PFN1, CSK, SEC13, DOCK1, UACA, CKAP4, ARHGEF39, NOX3, PICALM, PAK5, LIN7B, NOXA1, ARHGEF15, CDC20, RASGRF2, YWHAZ, MYL12B, DDRGK1, CDC42EP1, ERBIN, SOS1, SLITRK5, H2AC18, TNFAIP1, RAC3, NCKAP1L, ROCK2, LMAN1, ARHGEF40, KLK2, SH3RF1, RHOG, HSPE1, CDC42BPB, H2BC11, MAP3K11, GOLGA8R, YWHAE, RAPGEF1, C1QBP, MYL9, ARFGAP3, PGRMC2, DOCK8, SPTBN1, FAM169A, TAGAP, TFRC, H2BC5, CEP97, PPP2R5E, PKN1, RANBP2, RHOC, VAMP3, PREX1, MEN1, FLOT2, ARHGAP24, TUBB2A, H2AZ2, RHOJ, DYNLL2, RAC1, ARHGAP44, MCF2, SRGAP3, NOX1, ARHGEF16, BAIAP2L1, RHPN1, ACTR3, RASAL2, STARD8, WIPF3, PDE5A, CCDC88A, STK38, H2BC26, TUBA1C, KIF5A, FARP1, DLG5, S100A9, H3C15, NUP37, KDM4C, STMN2, OCRL, TUBB8, DLG4, ABCD3, POTEE, AURKB, AHCTF1, ERCC6L, PPP2R5B, PLK1, PLXND1, MOSPD2, KIF14, NUP160, RPS27, SPATA13, LIMK2, PIK3R1, EPHA2, MYO9B, ARHGAP18, STX5, ZWINT, NHS, ARHGEF26, CYBB, DIAPH1, ARHGAP27, CTTN, FGD3, TWF1, CHN1, H2AC4, YWHAG, ARHGEF25, ARHGAP15, ACTB, WASF2, YWHAQ, KIDINS220, FMNL2, RHOH, ARHGAP5, HNRNPC, KLC1, PLEKHG2, SLC4A7, FGD5, GOLGA3, ARHGAP12, GFOD1, KCTD13, PAK2, SYDE2, H2AB1, GIT2, BCR, OSBPL11, SHKBP1, CENPM, DSG1, MYH9, DOCK2, CDC37, NCKAP1, WDR11, MSI2, CALM1, SOS2, CIT, CUL3, NCOA2, FGD1, CLIP1, KIF2C, ARHGAP42, MYO6, ARHGAP20, SACK1B, EMC3, ARHGAP35, CENPK, AMIGO2, PAK3, CENPA, H2BC9, ABL2, ARHGEF17, VAV3, RND3, TOR1AIP1, FGD2, USP9X, RBMX, STEAP3, BCAP31, KLC3, PAK6, ARL13B, PPP2R5D, CDC42BPA, PAK4, AR, KLC4, TMEM87A, SCAI, MAPRE1, SPDL1, NET1, PPP2R1A, TRIP10, ALDH3A2, TMPO, KNL1, DOCK3, ARHGAP29, ARHGAP23, H2BC15, DYNC1I1, RNF20, TUBB8B, H2BC14, PPP2R5C, ARAP2, FRS2, SEH1L, ARAP3, H2BC1, PIK3R2, CCP110, SCRIB, RANGAP1, H3-3A, TAX1BP3, ANKRD26, SGO1, PCDH7, ARHGEF2, COPS2, ACTN1, PIK3CA, DOCK4, TXNL1, ROPN1, PRKCZ, TUBA1B, KIF2A, FERMT2, DST, IQGAP2, SPC25, PRKCD, H2BC17, NISCH, PIK3R3, NUDC, TAOK1, RHPN2, SLITRK3, XPO1, RHOB, CDCA8, PRKCA, DYNC1I2, FGD4, ARHGEF18, CENPU, SOWAHC, CYFIP1, H2AC7, DVL3, ANLN, PKP4, ROCK1, NCK1, H4C1, MYL6, H2BC12L, UBXN11, ARHGAP31, ARHGEF10L, CCT2, ARHGEF9, RAB7A, H2AC6, ARHGEF4, ACBD5, OPHN1, MCF2L, PKN2, EFHD2, ARHGEF12, PPP1CB, CDC25C, RHOBTB1, PIK3C3, PAFAH1B1, KLC2, PTPN13, SRGAP1, PPP2R1B, NIPSNAP2, STAM2, SRC, CAVIN1, NDEL1, TUBB2B, PLEKHG4, LMNB1, STBD1, SHMT2, CLASP2, ANKLE2, WHAMM, MTMR1, MACO1, VAPB, TAOK3, ARHGAP32, NOXO1, NDC80, ARHGAP8, NCK2, ARHGEF6, H2BC4, BUB1B, TUBA3C, WASL, STOM, ARHGAP17, CENPP, MAPK3, MYH14, FRS3, CENPF, DAAM1, RAC2, EVL, STK10, SH3PXD2A, H3C8, RBBP6, HINT2, ARHGDIA, ARHGAP9, KNTC1, H2BC13, ARHGAP33, GMIP, PLEKHG1, LAMTOR1, DOCK6, NDE1, PLEKHG6, PIK3R4, VMA22, PARD6A, ITSN2, ARHGAP11B, FAM13B, MYLK, MAD1L1, ARHGAP6, PPP2R5A, DYNLL1, SYDE1, JUP, DNMBP, ELMO2, PDPK1, SAMM50, ARHGAP19, CDC42EP4, FILIP1, VCP, DIAPH3, CDH1, ADD3, ARHGAP39, CENPH, SEMA4F, CENPE, GIT1, RALGAPA1, CCT7, NDUFA5, CKAP5, PREX2, KCTD3, FNBP1, ARHGAP45, STARD13, ARHGEF5, NSFL1C, TUBAL3, NUF2, RND2, DVL1, AAAS, CDKN1B, WIPF1, MTR, DLC1, B9D2, DYNC1LI1, CAPZB, LCK, ARHGEF28, DDX4, WASF1, NCF4, ZAP70, ARHGAP25, SKA1, BAIAP2, ARHGAP30, MPP7, H2AC14, PRKCB, PRAG1, VAV2, CHN2, IQGAP3, CLASP1, ARHGAP1, ARHGEF10, TUBB1, ACTR2, SENP1, FNBP1L, ARPC2, BASP1, GPS1, SRRM1, IL32, CENPO, EMD, TEX2, PHIP, ABI2, CCDC187, SWAP70, JAG1, HSP90AB1, CKB, CENPL, PPP1CC, MAPK1, PPP1R12B, EPSTI1, GARRE1, H2BC21, VIM, BIRC5, KIF18A, SRF, HGS, DSN1, RHOQ, SNAP23, DVL2, RHOA, GRB7, BUB1, SKA2, NSL1, CDC42EP3, ARHGAP28, RRAS2, S100A8, ARPC4, PKN3, WIPF2, DYNC1H1, FLOT1, TRA2B, NDUFS3, AKAP12, PPP1R14A, LIMK1, TUBA1A, ZWILCH, CENPC, SPTAN1, LRRC1, DIAPH2, TUBB4B, ARAP1, CYFIP2, TUBA3E

Column: KRNB_A_2483484_SM7080.xlsx-Sfb_up_ctr_not_up-Signaling_by_Rho_GTPases_Miro_GTPases_and_RHOBTB3_R-HSA-9716542
Genes (720): GPS1, CPNE8, KALRN, H3C14, STAM2, NUP98, TUBB3, KNTC1, H4C5, CLASP1, H2BC26, LIMK1, WASF3, NISCH, NUP107, S100A9, KIF5A, PIK3R1, RANBP2, SRGAP1, ARMCX3, PCDH7, RNF20, RAB9B, DNMBP, PLK1, NCF4, RHOV, SOWAHC, CFL1, DIAPH1, H4C6, CYBB, TMPO, H2AC18, MUC13, CEP97, CALM1, DSN1, CKAP4, TAOK1, SLITRK5, RHOC, WIPF2, H4C15, RHOBTB3, RND2, DOCK3, BRK1, H3C3, MIS12, DLG4, KLC4, PEAK1, TUBA3D, ARHGEF40, VAV1, FAM169A, ROCK2, DSG2, ATP6AP1, RHOBTB1, KDM4C, STOM, SLC4A7, CDH1, MSI2, CAV1, NCKIPSD, OBSCN, ARHGEF5, CENPA, RHOQ, KIF2C, H2AB1, SYDE1, SCRIB, PDPK1, PAK4, PRC1, CKAP5, RHOD, MAPK3, BCR, H3C10, WHAMM, CENPI, NCF2, H2BC21, FMNL2, PICALM, SHMT2, CENPS, ARHGAP10, ESYT1, CPD, TMEM59, ARHGAP44, PPP1CB, H2AC7, HMOX2, CENPM, GOLGA8R, PIK3C3, CDC42EP4, MYO9A, BUB1, MTMR1, TAX1BP3, NCK1, FLNA, SPATA13, FGD2, NIPSNAP2, PREX2, NSL1, H2BC12L, PDE5A, RAPGEF1, NUF2, ARHGAP18, STARD13, BLTP3B, ARHGEF39, GOPC, NDEL1, H3C1, CDC42EP1, HINT2, SPTBN1, ARHGEF15, ZW10, H2AJ, TUBA4A, DSG1, CENPF, UACA, ERCC6L, MYL6, GNA13, MTR, DAAM1, H3-3A, ARFGAP3, RACGAP1, CUL3, PAFAH1B1, PMF1, PIK3R3, ARHGAP20, ITSN2, DOCK4, GMIP, WASF1, PIK3R4, CLTC, CENPH, TPM3, PAK3, TPM4, SPEN, ARPC2, PPP1R12B, IL32, DYNC1H1, RASGRF2, VRK2, SGO1, DOCK6, DOCK2, SEH1L, BCAP31, ACBD5, ARAP3, AAAS, MYL12B, STEAP3, H4C3, ARPC4, SGO2, DDX4, CDC42BPA, FGD5, ANKFY1, STK38, CDC42, PLEKHG4B, PPP1R12A, ARHGAP42, GJA1, RBBP6, RHOB, DOCK9, POTEE, TUBA1A, H2BC11, RRAS2, TUBAL3, AMIGO2, NOX1, MYH11, RAC1, FGD1, ARHGAP9, HGS, CPSF7, ARHGAP1, RTKN, RAC2, TUBB6, H3C2, RHOJ, TUBA8, RASAL2, ARHGEF28, DYNC1I2, ARHGEF1, TUBA3C, DOCK1, WASF2, PPP2CB, PREX1, VAV2, PLD2, STX5, NCOA2, LMNB1, DLC1, PPP2R5D, YWHAZ, PARD6A, BIRC5, RND3, PAK1, ARHGAP25, PRKCZ, SOS2, H2AC19, GRB7, ARHGEF10, GOLGA3, PIN1, NGEF, CDC42EP3, RHPN2, ELMO2, WASL, CSK, PAK2, SNAP23, CIT, ARHGEF16, PPP2R5A, FARP1, CAPZB, CENPP, DYNC1LI2, MAPK1, OCRL, ARHGAP17, TJP2, EPSTI1, CTNNB1, WIPF3, ZWINT, KIF5B, SFN, FMNL3, BTK, H3C7, STBD1, ARHGAP29, LRRC1, STMN2, DLG5, IQGAP2, SCAI, MFN2, LETM1, ARHGAP33, MYO19, H4C1, LIMK2, NUP43, ALS2, CDC25C, ARHGDIG, TRIP10, NOXO1, H2BC6, PAK6, TOR1AIP1, BAIAP2L2, TRAK2, NCKAP1, TUBA4B, HTR7, MAP3K11, SPC24, ARPC1A, MAPRE1, JUP, ARHGAP4, H2BC9, USP9X, NCKAP1L, YWHAE, MAD2L1, TUBB8, CDC42EP2, ARHGEF25, TRAK1, PFN2, RHOA, STARD8, H3C11, BAIAP2, SRF, TIAM2, LRRC41, PTK2B, KIDINS220, OSBPL11, SPDL1, ARPC1B, SRRM1, FRS2, COPS2, FGD3, RHOT1, STIP1, CDC42BPB, H4C12, PLEKHG5, MYH14, ARHGAP27, PLXND1, SRGAP3, DVL2, KLK2, BAIAP2L1, PPP2CA, ARHGEF3, ARPC5, KDM1A, PLEKHG4, KLC2, PFN1, NOXA1, NDC80, NET1, ERBIN, ARHGEF11, ABL2, WDR6, RCC2, PLD1, DOCK8, ARHGAP15, NF2, ARHGEF2, WDR81, WAS, CENPL, RHPN1, ARHGEF17, H2AC6, SH3RF1, CKB, DIAPH3, HSPE1, RHOT2, NDUFS3, DBN1, LBR, CTNNA1, XPO1, TNFAIP1, DEF6, SPTAN1, GRB2, KNL1, ARHGAP35, NOX3, NCF1, DIAPH2, TUBB4A, MTX1, WIPF1, TFRC, NUP37, TUBB2A, MYLK, FILIP1, RHOH, ARHGEF18, IQGAP3, PLIN3, DVL3, MEN1, CCP110, KCTD3, ZAP70, ARHGEF10L, TUBA1B, WDR11, ABI2, CCT7, TRA2B, FERMT2, H4C2, CYFIP2, ARHGEF4, TAOK3, NUP160, YWHAB, OPHN1, VCP, ECT2, DDRGK1, PIK3R2, PKN2, H2BC7, DYNC1I1, PLEKHG2, H3C4, PRKCA, RALGAPA1, SPC25, H2BC5, MYL9, H3C8, AHCTF1, FMNL1, VMA22, PPP2R1A, SHKBP1, H3C12, ADD3, CENPO, PKN1, TUBA1C, VAPB, YWHAH, H2BC15, ARHGAP12, LCK, RALBP1, TRIO, IQGAP1, KLC3, H2AC20, EMC3, FLOT1, ANKRD26, KLC1, S100A8, GIT1, HSP90AB1, ARHGEF6, TUBB8B, H4C11, H4C4, STAM, ARL13B, CLIP1, AKAP13, H3C6, B9D2, YWHAG, DOCK7, ABCD3, RBMX, ARHGAP5, ARHGEF12, ROPN1, ITGB1, ABL1, FLOT2, ZNF512B, ARHGAP19, NDUFA5, CTTN, WDR91, VANGL2, DOCK5, H2BC14, CDKN1B, FAF2, ANLN, ACTC1, GARRE1, INCENP, MAD1L1, RHOG, FARP2, MRTFA, NSFL1C, NDE1, VIM, ACTG1, PTK2, DOCK10, KCTD13, H2BC17, CAVIN1, LIN7B, SACK1B, SH3PXD2A, SENP1, ALDH3A2, FAM13B, RAB7A, ROCK1, FGD4, CENPN, CCT6A, EMD, DST, ARHGAP11B, PAK5, GFOD1, ANKLE2, H2AC14, CENPC, EPHA2, CENPQ, H2AC8, SOS1, PHIP, H3-3B, RHOU, CENPU, TAGAP, ARHGAP24, ARHGEF26, ARHGDIA, MYH9, PLEKHG6, KIF2B, MYO9B, ARHGAP23, ARHGDIB, SWAP70, BUB1B, CFTR, MAPK14, H3C15, TUBB2B, HNRNPC, ARPC3, ARHGAP32, ACTB, H4C14, TEX2, STK10, SRGAP2, VAMP3, NCK2, MFN1, TMEM87A, H2BC1, H2AX, DYNLL2, H4C16, ARHGAP31, DEPDC1B, FNBP1L, KIF2A, ARFGAP2, PPP1R14A, NUP85, ACTR3, SH3BP1, MCF2L, CDCA8, ARHGAP22, ARHGEF7, WWP2, H4C13, RAB9A, TWF1, TMOD3, TUBB1, SKA2, BASP1, CENPE, PRKCB, SYDE2, AKAP12, CDC42EP5, CHN1, CENPT, ARHGAP45, C1QBP, JAG1, CENPK, ARHGAP39, EVL, SKA1, PGRMC2, NUDC, BUB3, SLC1A5, AURKB, ARHGAP8, H2AZ2, FAM135A, DYNC1LI1, CYFIP1, ARHGAP30, VANGL1, NHS, RAP1GDS1, ITGB3BP, CDC42SE2, SAMM50, CHN2, MAPK11, FNBP1, ABI1, TIAM1, CCDC88A, RAC3, SCFD1, AR, PRAG1, SRC, TUBB4B, YWHAQ, PLXNA1, ZWILCH, ABR, VHL, LEMD3, KLK3, H2BC12, ACTN1, DSP, PLXNB1, UBXN11, H2BC13, PPP1CC, PKN3, PIK3CA, HSP90AA1, TUBA3E, DOCK11, CDC20, RANGAP1, CCDC187, DDX39B, DYNLL1, CCNE1, PPP2R1B, CCT2, GIT2, CDC37, SEC13, YKT6, PRKCD, RHOBTB2, ARHGAP6, KIF18A, FAM91A1, PTPN13, ARAP1, FAM13A, FRS3, LMAN1, ARHGEF9, SLK, ACTR2, ARHGAP21, H3C13, RND1, PLEKHG3, ITSN1, ARHGAP40, H2BC10, DBT, ARHGEF19, MOSPD2, ARHGAP28, H2BC4, KIF14, MYO6, MCF2, PPP2R5E, SEMA4F, MPP7, PPP2R5B, RHOF, PARD6B, DVL1, NUP133, PKP4, SLITRK3, ARHGAP26, ARAP2, KTN1, MCAM, MACO1, H2AC4, PPP2R5C, TXNL1, CLASP2, CYBA, EFHD2, MYH10, H2BC8, PLEKHG1, COPS4, H4C8, VAV3, RPS27, H4C9, LAMTOR1, ARHGAP11A, H2BC3

Column: KRNB_A_2483484_SM7080.xlsx-Sfb_up_ctr_not_up-RHO_GTPase_cycle_R-HSA-9012999
Genes (450): CDC42EP5, CDC42SE2, NOXO1, CEP97, VCP, STOM, PAK2, CDC42, CAV1, FMNL1, DOCK4, USP9X, ARHGDIA, FNBP1L, NDUFA5, ARHGEF16, ADD3, STAM, NHS, PKN1, FMNL3, PARD6A, PLXND1, PLXNA1, DAAM1, CAPZB, ARHGAP12, CDC42EP2, VAV2, BAIAP2L2, PCDH7, MPP7, ARHGEF25, JAG1, CDC42BPA, LCK, RHPN2, ARHGAP9, PKN3, RALGAPA1, FAM13A, ARHGEF39, EPHA2, MYO9B, TMEM87A, CKAP4, RHOBTB2, PIK3CA, PTPN13, NCKAP1L, CYBA, PLEKHG2, DOCK5, SRRM1, OCRL, ARHGAP8, WIPF3, C1QBP, SHKBP1, ANKFY1, GOLGA3, NOX3, TXNL1, YKT6, ARHGAP31, SPATA13, FGD4, RHOV, DOCK11, HINT2, RHPN1, PLEKHG4, RND2, SPEN, RAPGEF1, ITGB1, RHOF, MCF2, ARMCX3, VMA22, CDC42BPB, RTKN, ARHGEF19, NOXA1, CDC42EP3, ARHGEF15, OBSCN, FGD1, SCFD1, AKAP13, CCT7, RACGAP1, PLXNB1, DIAPH3, DOCK8, DOCK10, EMC3, TAOK3, SH3RF1, SLC1A5, ZAP70, ANLN, KCTD3, SLITRK3, MAP3K11, CPNE8, HMOX2, ARHGAP6, RHOQ, DIAPH1, WDR11, STMN2, VAV3, UBXN11, STAM2, ARHGEF10L, LAMTOR1, MTMR1, EFHD2, PAK6, ARFGAP3, PRAG1, LRRC1, PHIP, SRC, ARHGAP44, RHOA, IL32, PIK3R3, KCTD13, NDUFS3, DOCK6, MYO6, ARHGAP28, RBBP6, RAC3, ANKRD26, LEMD3, ARHGAP26, ARHGAP40, ARHGEF17, PLEKHG1, ARHGAP1, OSBPL11, SEMA4F, CHN1, TOR1AIP1, MACO1, FAF2, COPS2, ALS2, PDE5A, DEF6, SOWAHC, DSP, CHN2, FNBP1, VRK2, ACBD5, NCKAP1, CFTR, ITSN1, DDRGK1, DEPDC1B, CIT, LETM1, ARHGDIG, HGS, MCAM, ABCD3, HNRNPC, ARHGAP5, WWP2, PAK5, VANGL1, PKN2, BAIAP2L1, DOCK7, WIPF1, FERMT2, ARHGEF6, FMNL2, RHOJ, RND3, CDC42EP1, STIP1, SENP1, CDC42EP4, ACTB, ARHGEF28, LBR, WHAMM, ACTN1, LMNB1, ARHGAP25, NSFL1C, WDR91, FILIP1, ELMO2, PLEKHG6, ARHGEF1, FGD5, RHOU, IQGAP3, PICALM, HSP90AB1, DNMBP, VANGL2, ARHGAP21, FAM13B, CCDC187, GJA1, RHOB, ECT2, DDX39B, PIK3R2, RAB7A, RASGRF2, SLITRK5, FGD2, ARHGAP35, WDR81, TJP2, AAAS, ANKLE2, TMOD3, VAMP3, DOCK1, NET1, RND1, ZNF512B, ARHGAP42, CCDC88A, GFOD1, STK38, ARHGAP29, RASAL2, NCF1, GRB2, ARHGAP11A, IQGAP1, NOX1, TWF1, ARHGAP22, ARHGEF5, GIT2, TEX2, FRS2, KIF14, NGEF, ARHGAP30, MSI2, RHOBTB1, ARHGAP17, HSP90AA1, ABI2, PARD6B, ARHGAP11B, AMIGO2, SH3PXD2A, ARHGAP24, ABR, TRIO, MTR, EMD, ARHGAP33, ARHGAP15, GOPC, SACK1B, CKB, SH3BP1, WASL, DLG5, ARHGEF2, ARHGEF26, BASP1, CYFIP2, NUDC, PREX1, GNA13, ARHGEF11, SNAP23, FLOT1, SCRIB, EPSTI1, FARP2, ROCK1, NCK1, ARHGDIB, DLC1, ABL2, GOLGA8R, KIDINS220, MOSPD2, DIAPH2, CCT6A, SRGAP3, RHOH, STBD1, WASF3, SOS2, SPTBN1, GRB7, RHOG, KALRN, ARAP1, CUL3, PLEKHG3, CSK, COPS4, PAK4, CAVIN1, TIAM2, CCP110, MYO9A, PAK3, POTEE, DOCK9, RRAS2, ARHGEF12, WASF2, DOCK3, SPTAN1, JUP, CPSF7, SHMT2, DBN1, DDX4, RHOD, VIM, RHOC, ARHGEF40, DST, ARHGEF7, BAIAP2, SRGAP1, PLEKHG5, ATP6AP1, BCAP31, AKAP12, CPD, ARHGEF18, FAM135A, SLK, MUC13, ARHGAP20, FAM91A1, ROCK2, FARP1, NISCH, VAV1, ARHGAP32, PEAK1, ARHGAP39, ARHGAP10, ARL13B, UACA, CDC37, STEAP3, SRGAP2, SOS1, ARHGAP27, STK10, STARD8, ESYT1, BCR, SYDE2, SLC4A7, PKP4, RBMX, DSG1, TRA2B, NCF4, ACTG1, PREX2, ARHGEF4, WDR6, CYBB, WIPF2, ARHGEF9, DBT, TFRC, NCF2, NIPSNAP2, ACTC1, GPS1, ARFGAP2, RAC2, PLEKHG4B, ARAP2, SAMM50, TNFAIP1, ARHGEF10, TIAM1, ABI1, PLD1, PGRMC2, DSG2, GIT1, CCT2, ARAP3, ARHGEF3, ARHGAP4, ARHGAP18, PTK2B, TUBA1B, VAPB, CYFIP1, TPM4, RNF20, PAK1, ALDH3A2, STARD13, IQGAP2, WASF1, LMAN1, GMIP, TMPO, ARHGAP45, HSPE1, OPHN1, GARRE1, FRS3, BRK1, SWAP70, PIK3R1, MCF2L, RAC1, TMEM59, WAS, ITSN2, FLOT2, ERBIN, FAM169A, DOCK2, NCK2, CLTC, TPM3, SYDE1, MTX1, BLTP3B, KTN1, ARHGAP19, TAGAP, STX5, ARHGAP23, TRIP10, PLD2, FGD3, RALBP1

Column: KRNB_A_2483484_SM7080.xlsx-Sfb_down_ctr_not_down-Neuronal_System_R-HSA-112316
Genes (411): GABRQ, GNG12, HTR3A, TUBA4B, KCNH1, COMT, SHANK1, CHRNA1, PRKAA1, CHRNA3, ADCY7, SIPA1L1, EPB41, NEFL, KCNK16, SLC22A1, GRIN2C, GRIK2, CACNB1, GRIA2, CHAT, ARL6IP5, PPM1F, GRIN2D, MAPK1, KCNA10, SLC18A3, GNAT3, GRIN1, KCNJ16, ALDH5A1, LRRTM2, KCNA4, KCNJ4, NRXN3, TUBA4A, IL1RAPL2, DNAJC5, KCNG2, CHRND, CHRNA2, KCNQ1, SRC, KCNH6, SLC6A4, GNAI2, GABRA4, SLC1A6, CHRNE, CAMK2D, GJA10, EPB41L2, PPM1E, KCNN4, KCNK10, SYN2, GABRR3, KCNJ1, VAMP2, GLRA3, DLG1, GRIN3A, ADCY8, EPB41L5, KCNN3, KCNJ2, HCN3, PRKCB, ALDH2, DLGAP2, RASGRF1, GNGT1, SLC1A3, ADCY6, CACNA1E, PDLIM5, PANX1, CACNB2, CHRNA6, KCNK1, MAOA, GRIK5, SYT2, GLRA2, GABBR2, LIN7A, NLGN3, GNG7, GNGT2, TUBA1C, ADCY9, RPS6KA3, KCNV2, GABRA2, ABAT, IL1RAPL1, ADCY3, GAD1, GNB2, SLC22A2, GRIP2, AP2S1, PICK1, KRAS, GRIA4, GABRR1, RAC1, SYT10, KCNK3, SLC6A1, TUBA3C, GLUL, APBA3, GABBR1, ERBB4, NRXN1, FLOT2, RPS6KA2, GNG5, SYT1, CPLX1, LRRTM1, RTN3, GABRB2, SLITRK3, KCNK6, KCNG3, GABRB3, KCND2, TSPOAP1, PLCB2, LRFN4, BEGAIN, KCNK18, KCNA1, TUBB3, LIN7C, DLG2, SLC32A1, PRKACA, GLS, CACNG8, TSPAN7, CHRNB3, GABRG3, PRKAG2, HCN1, GABRG2, DLG3, LRFN3, HOMER2, NLGN1, DBNL, RPS6KA1, KCNA2, KCND3, KCNF1, TUBB1, PTPRS, CACNG3, CHRNA9, TUBB8, GNAI3, NPTN, SYN1, SLITRK6, KCNJ6, HTR3E, SLC6A13, SLITRK4, LRRC4B, SNAP25, KCNQ4, PRKAR2B, AP2M1, KCNK7, KCNN2, KIF17, KCNAB1, PPFIA3, HRAS, GNG10, CAMK2A, GLS2, GNG4, ABCC8, KCNC3, TUBB2A, NRXN2, TUBB6, PRKAG3, ADCY5, PRKAA2, TUBA1B, SYN3, PRKAR1B, SLC38A1, KCNJ12, GABRA6, LRRC51, TUBB4A, PTPRF, KCNC4, KCNC1, GABRA1, CAMK1, GJC1, CACNA1A, FLOT1, LRFN2, CHRNB4, GNG13, NLGN4Y, SLC38A2, CACNA2D2, KCNK9, PRKAB2, CACNA2D3, KCNH8, LRTOMT, DLG4, ACTN2, PLCB3, KCND1, UNC13B, CACNA1B, GRIA3, LIN7B, GRM5, CASK, RASGRF2, PTPRD, NRGN, TUBA1A, GNB5, KCNQ2, CHRNG, SLC5A7, KCNMB3, PPFIA1, CAMK2B, LRFN1, CACNB4, PPFIA2, KCNH4, PRKCG, GABRA3, KCNB2, KCNA7, KCNH7, EPB41L3, GLRA1, PRKCA, AP2B1, APBA1, ABCC9, KCNAB2, SLC6A11, PLCB1, HCN2, SLITRK2, SLC17A7, GABRR2, GRIP1, STX1A, STXBP1, DLGAP3, HCN4, AP2A1, CAMK4, HOMER3, NAAA, KCNH3, PPFIBP1, ADCY1, CAMK2G, NSF, SLC1A1, GABRA5, CAMKK2, SYT12, TUBB8B, CALM1, DLGAP1, AP2A2, PRKAR2A, CAMKK1, LRRC7, PANX2, KCNH2, HTR3D, NRG1, GAD2, ADCY4, SLC1A7, KCNA6, KCNJ15, KCNK13, KCNA5, KCNAB3, PRKACG, SLITRK1, NCALD, KCNJ9, MDM2, KCNJ10, CHRNA4, KCNH5, PRKX, HOMER1, HTR3C, CACNG2, RPS6KA6, LRRTM3, GRIN2B, GIT1, NLGN2, PRKAG1, TUBAL3, TUBA3D, SLITRK5, TUBA8, GLRB, KCNK17, PPFIA4, CHRNA5, GRIK1, AKAP5, GNB3, GABRB1, EPB41L1, TUBB2B, GJD2, KCNA3, NBEA, KCNG1, SLC18A2, CACNG4, SLC1A2, KCNQ3, KCNMB1, TUBB4B, APBA2, PPFIBP2, GRIK3, GNB1, ADCY2, KCNS3, GNAI1, LRRTM4, KPNA2, KCNG4, RAB3A, TUBA3E, NLGN4X, KCNJ11, GRIN3B, PRKAR1A, KCNB1, CHRNB2, PRKACB, SHANK2, KCNMB2, ACHE, NTRK3, SHARPIN, RIMS1, GRM1, GNB4, MYO6, KCNK4, ARHGEF9, GRIN2A, KCNN1, KCNJ14, PRKAB1, CREB1, BCHE, DLGAP4, GNG2, KCNJ3, MAPT, KCNV1, SYT9, ARHGEF7, MAPK3, GRIA1, KCNK2, KCNC2, SYT7, HSPA8, GRIK4, KCNJ5, HTR3B, NRAS, IL1RAP, KCNJ8, GNG8, KCNMA1, KCNS1, KCNS2, SLC6A3, GNAL, CACNB3, KCNMB4, GNG3, SLC6A12, PDPK1, KCNQ5, GNG11, CHRNA7

Column: KRNB_A_2483484_SM7080.xlsx-Sfb_down_ctr_not_down-Collagen_chain_trimerization_R-HSA-8948216
Genes (44): COL21A1, COL6A6, COL24A1, COL4A4, COL26A1, COL7A1, COL5A1, COL17A1, COL6A2, COL5A2, COL4A3, COL18A1, COL9A1, COL15A1, COL4A5, COL10A1, COL13A1, COL8A2, COL3A1, COL9A3, COL22A1, COL16A1, COL9A2, COL12A1, COL6A5, COL1A1, COL8A1, COL27A1, COL4A6, COL6A1, COL4A1, COL4A2, COL1A2, COL2A1, COL23A1, COL14A1, COL25A1, COL19A1, COL20A1, COL11A2, COL5A3, COL6A3, COL28A1, COL11A1

Column: KRNB_A_2483484_SM7080.xlsx-Sfb_down_ctr_not_down-Extracellular_matrix_organization_R-HSA-1474244
Genes (300): COL4A2, ITGA8, MFAP4, LAMC1, IBSP, BCAN, MMP8, TTR, F11R, P3H3, ADAM17, P3H2, PRSS2, TGFB1, EFEMP2, FMOD, LOXL4, FBN1, DDR1, MFAP5, COL10A1, CTSB, FBN2, FGG, ITGB2, OPTC, LUM, CTSL, LTBP1, ADAMTS3, ITGA9, MMP10, SERPINE1, JAM2, COL4A5, COL20A1, MMP19, P4HA3, TMPRSS6, PTPRS, A2M, NRXN1, CAST, LAMC3, CAPN15, ADAMTS1, MMP3, ADAM9, BMP2, ELN, MMP25, FBN3, ACTN1, ICAM5, SDC2, COL6A3, ITGA2B, PHYKPL, JAM3, COL3A1, ADAM8, DCN, TIMP1, ITGB5, PDGFB, COL5A1, ITGB1, PECAM1, CTSV, FGF2, CASK, CEACAM8, MMP2, TNC, EFEMP1, ADAMTS4, KLKB1, CAPNS1, ITGA3, FGA, P4HB, ACAN, ADAMTS5, ADAM15, PLG, ITGAD, SERPINH1, KDR, CTSD, COL22A1, GDF5, COL6A1, LAMC2, HTRA1, PLOD3, PCOLCE, PDGFA, PRKCA, TNN, COL5A2, SH3PXD2A, ITGA4, COL7A1, COL8A2, FBLN2, BMP7, PPIB, ITGB4, VCAM1, CAPN2, THBS1, COL8A1, TLL2, LAMA2, ITGAE, COL13A1, ITGA11, MMP13, ADAM19, BMP10, CTSS, FBLN1, LTBP3, CAPN8, SPOCK3, CAPN3, MMP16, MMP9, P3H1, DAG1, LAMA4, PSEN1, LAMA1, PLOD1, NID1, COL4A1, MMP11, CTSG, COL4A6, COL27A1, P4HA1, COL28A1, ITGB3, LAMA5, ADAMTS2, DST, BSG, COMP, MADCAM1, MATN3, NCAN, VWF, COL17A1, COL9A2, EMILIN1, ITGA2, EMILIN3, ITGB6, BMP1, MMP20, ADAM10, COL19A1, COL4A3, COLGALT1, ICAM3, CASP3, KLK7, CAPN9, COL25A1, MMP7, ITGB7, ITGA5, MMP1, COL5A3, ADAMTS18, ITGAV, PLOD2, KLK2, LTBP4, HAPLN1, CTSK, LAMB3, ITGAL, MMP24, CAPN12, CAPN10, PCOLCE2, FURIN, EMILIN2, CAPNS2, COL15A1, MUSK, CEACAM6, PXDN, ADAMTS16, ITGAX, BGN, LAMB2, MMP14, DSPP, COL6A2, CD47, CMA1, MFAP3, VTN, COL11A2, ITGAM, TNXB, SCUBE3, TPSAB1, NCSTN, TRAPPC4, NCAM1, CAPN11, ADAMTS9, PLEC, SPP1, TGFB3, COLGALT2, COL9A1, ITGA6, ADAM12, CAPN5, P4HA2, ASPN, ADAMTS8, COL6A5, NTN4, COL12A1, MMP17, BMP4, MMP12, LTBP2, CAPN6, COL6A6, LOX, LAMA3, SDC4, MATN1, SDC1, CRTAP, TGFB2, CTRB2, LOXL1, SCUBE1, MFAP2, ICAM1, TNR, ADAMTS14, SDC3, DDR2, COL16A1, ITGA10, CAPN7, FBLN5, VCAN, COL11A1, CTRB1, ELANE, LOXL2, CAPN1, TIMP2, CDH1, AGRN, COL9A3, CAPN14, COL14A1, CAPN13, COL1A1, CEACAM1, COL24A1, APP, FN1, DMP1, CD151, MATN4, ITGB8, COL18A1, HSPG2, LOXL3, ITGA7, SPARC, DMD, COL21A1, LRP4, LAMB1, PRSS1, ICAM4, COL2A1, NID2, TLL1, COL4A4, FGB, ICAM2, CD44, COL1A2, ITGA1, COL23A1, COL26A1, MMP15

Column: KRNB_A_2483484_SM7080.xlsx-Sfb_down_ctr_not_down-NCAM1_interactions_R-HSA-419037
Genes (42): CACNB3, GFRA1, COL5A2, ST8SIA4, COL6A1, COL4A4, COL6A5, CACNA1H, GFRA2, COL3A1, ST8SIA2, COL6A6, GFRA4, CACNB2, CACNA1D, COL4A2, NCAN, COL2A1, COL9A2, COL5A1, COL4A5, PSPN, CACNB4, COL9A3, COL6A2, ARTN, CACNB1, NRTN, PRNP, COL4A3, CNTN2, CACNA1I, COL6A3, CACNA1S, COL4A1, CACNA1G, COL5A3, COL9A1, NCAM1, CACNA1C, GDNF, AGRN

Column: KRNB_A_2483484_SM7080.xlsx-Sfb_down_ctr_not_down-Potassium_Channels_R-HSA-1296071
Genes (103): KCNB2, KCNA7, KCNA4, KCNJ12, KCNJ9, KCNJ2, GNG8, KCNH8, KCNA3, GNB2, KCNK10, KCNJ4, KCNK4, KCNV1, KCNN4, KCNJ16, ABCC9, KCNN2, GNG10, GNB4, KCNAB2, KCNH7, KCNAB1, GNG4, GABBR1, KCNC2, KCNMB4, KCNK18, GNG3, KCNK16, KCNMB1, GNB5, KCNG3, KCNC4, KCNJ5, KCNA1, KCNK6, HCN4, KCNAB3, KCNJ11, KCNC3, KCNS2, KCNQ2, KCNK13, KCNH3, KCNS3, KCNA10, KCNA6, KCNK7, KCNN1, GNG2, GNG13, ABCC8, GNB1, KCNH5, KCNK1, GNB3, KCNMB3, KCNK9, KCNN3, KCNG2, KCNQ4, KCNJ8, KCNH2, KCNF1, KCND3, KCNJ10, KCNQ3, KCND2, KCNA2, HCN2, KCNJ1, GNG12, KCNC1, KCNK3, KCNV2, GNG11, KCNK17, HCN1, GNGT2, KCNH4, KCNG4, KCNJ3, KCNMA1, KCNB1, HCN3, KCNK2, KCNJ14, KCNMB2, KCNH6, KCNG1, GNGT1, KCNQ5, GNG7, KCNJ15, KCNJ6, GNG5, KCND1, KCNQ1, KCNH1, KCNS1, KCNA5, GABBR2

Column: KRNB_A_2483484_SM7080.xlsx-Sfb_down_ctr_not_down-NCAM_signaling_for_neurite_out-growth_R-HSA-375165
Genes (112): PCOLCE2, COL26A1, COL21A1, COL5A3, PSPN, COL4A2, FGFR1, CACNA1G, P3H2, SPTBN4, COL12A1, COL27A1, CACNB2, CRTAP, NCAN, COL16A1, PLOD2, PLOD1, GRB2, GFRA4, P4HB, ST8SIA2, COLGALT2, TLL2, COL4A4, SPTBN2, CNTN2, COL6A6, COL14A1, PTPRA, CREB1, CACNA1H, MAPK1, COL6A2, COL5A2, COL1A1, ADAMTS14, COL11A2, ST8SIA4, SPTB, RPS6KA5, PTK2, COL6A5, COL23A1, CACNA1I, COL13A1, COL18A1, TLL1, ARTN, MAPK3, CACNB4, HRAS, COL28A1, COL20A1, PPIB, CACNA1C, COL1A2, NCAM1, PLOD3, PRNP, CACNB1, COL7A1, COL10A1, FYN, COL9A3, COL4A3, COL9A1, GFRA2, COL4A6, COL8A1, COL3A1, COL25A1, BMP1, COL4A1, KRAS, AGRN, COLGALT1, COL8A2, COL17A1, ADAMTS3, COL5A1, SPTA1, CACNB3, COL2A1, GFRA1, COL15A1, CACNA1D, NRAS, PCOLCE, CACNA1S, SPTAN1, SPTBN1, P3H1, COL22A1, COL4A5, SOS1, COL11A1, GDNF, SRC, SERPINH1, COL9A2, COL24A1, COL6A1, SPTBN5, NRTN, P4HA2, COL6A3, P4HA1, ADAMTS2, P3H3, P4HA3, COL19A1

Column: KRNB_A_2483484_SM7079.xlsx-Hoja1-Gene
Genes (77): S100A4, TMEM256, NDUFS3, MRPS25, PSMD8, CCDC167, NDUFB11, PHPT1, CD47, NAXE, GAMT, NDUFB1, THAP7, COA3, PTTG1, CYBA, NDUFA2, LAMTOR4, JOSD2, MIMS2, MRPL57, PYM1, ZNHIT1, ARF5, S100A13, FKBP3, PTMS, SDHC, XTBD1, ZNF580, APRT, NPM3, RPA3, CCDC88B, MRPL34, NDUFB5, CDK2AP2, MRPL58, PGAM5, FBXO9, MRPS11, OAF, REEP6, ECHS1, CRAT, LAGE3, COX7B, POLR2L, MRPL52, OAZ1, MYL6B, ROMO1, TMEM37, UQCC2, PNKD, RAB11B, MRPL36, BORCS7, C11orf98, MORN2, SLIRP, YAF2, FAM229B, COX6C, ADAMTS17, QPCTL, DPCD, AP4S1, COX6B1, GEMIN7, MRPL51, CST3, MRPL42, ARPC2, GPX3, RNASEH2C, SNRPD2

Column: KRNB_A_2483484_SM7078.xlsx-Hoja1-Gene
Genes (120): TCOF1, NUP210, NUP188, TPR, THADA, ESYT1, ACAD11, ATP2C1, HSPA9, NAT9, DDX1, DCAF1, PRPF8, EXOC4, TTC38, HEATR1, ADAM10, NOL11, ATAD2, FN1, AGPS, SF3B1, RRP12, BUB1, OS9, DDX21, BUB1B, WDR3, UPF2, ITGAV, GEMIN5, INTS2, CKAP5, CYFIP1, GCN1, CANX, SMAD7, RAB3GAP1, YLPM1, DCAF5, SLC1A5, NBAS, NUP107, CCM2, DCTN1, MCM4, SF3B3, EDC4, TJP2, SPG11, MATR3, NUP205, SPTBN1, DIAPH1, ATP2A2, CTNNA1, AP3B1, VPS35, LMO7, GANAB, COPA, PLOD3, MYO1B, DHX9, ATP6V1B2, TAX1BP1, ACTN1, AP1G1, SSC4D, ICAM1, DUS1L, ZW10, STAT1, IDE, LAMB2, ATL2, OGDH, COPB1, LAMC1, WDHD1, RRN3, NUP133, ACLY, DYNC1I2, HK2, GTPBP4, NOL6, LMF2, WDR1, NPIPA1, ZNF503, VCL, TLN1, P4HB, ERMP1, RRBP1, SNRNP200, PFAS, HDAC10, NCAPD2, MCM2, GBF1, FLNB, KANK1, POLA1, NUP160, WDR36, TOP2A, THBS1, WASHC2C, EFTUD2, UBA1, GART, HYOU1, PLOD1, MAN2A1, WASHC2A, NUP98, UPF1, PRKDC
